Paper: PMC11305241
Source: Rummagene, which extracts columns of genes from supplementary tables. Genes are given as human symbols even where the study used another organism, and not in the table's order.

Column: mmc2.xlsx-Raw_proteomics-ID
Genes (985): PPA1 PKM NPEPPS USP9X HYI CRYZ PAFAH1B1 ABRAXAS2 DCAF1 EIF2B2 TARS1 HNRNPK TRIM8 PYGB MVK PFDN2 GCLM TMX1 YARS1 PDLIM1 ARRB1 COASY ADSL SHBG PMM2 ATP6V1H MPO PFKL ELANE STAT3 COPZ1 ALDOC PAAF1 AK1 F13A1 PPP2R1B SEC22B EEF1D TMED2 SQSTM1 PPP1R7 VPS35 IPO5 HUWE1 ALAD PTS FLNA PLEK CLIC4 MASP2 SLC4A1 CRISP3 RARS1 CPN2 PTPN11 EEF1G ITGB2 PEBP1 PRKAR1A GSTZ1 SOD2 UBE2V2 TAOK3 PPP5C CYB5A MMRN1 ATG4B PAK2 PRG3 MTHFD1 ACTB MFAP4 CZIB APOD EHD3 ITGAM VAPA BPI PI4KA CALD1 LGALS1 FTL NCF1 VASP NR1I3 IST1 GP9 REEP5 VPS37C STXBP2 PSMC3 RNF126 PSMA1 AKR1A1 PAOX TBC1D24 CCDC148 CUL1 GPI XPO7 C8B PSMD14 COPS5 SNAP23 FBXO40 EEF2 SQOR SLC44A2 DDOST PSMD2 UCHL3 PSMA3 TUBB4B EIF4B KYNU SRC SMPD2 SDSL SLC25A4 PCTP PITPNB GPX3 YWHAG RAB7A UBE2O SAA1 ERBB4 S100A8 C1S CDKN2C SLC7A3 AGT MINDY3 PAFAH1B3 DARS1 PGK2 PPIB COPS6 ACTR3 CAPG ZYX PITHD1 CRKL VWF VCAM1 HSP90AB1 ALDH2 MMP9 NAP1L1 RASGRP2 RFX7 CA2 ANK3 BLVRB IDO1 ST8SIA2 HMBS THBS1 UBB DNM2 IGFALS IL1RAP KPNB1 LBP CUL5 SPTA1 GMFB PGM2L1 TSG101 PSMB6 PSMD1 PPP2CA PSMB3 KPNA1 PDIA6 TSC22D4 GMFG BIN2 SOD1 NELFB MRI1 GNAI2 APRT PSMC6 CPPED1 FHL1 RDX APOM CLIP2 CAPN1 ATP2A3 UBR1 TUBB1 PRKACA EZR ATP6V1A GPX4 AGO2 PSMB2 DBNL S100A12 ECPAS ARPC4 PFN1 ACTA1 IGF2 EFEMP1 CFP COPS7B A1BG SERPINA3 HNRNPH1 RP1 ABCF3 ALB CDC42 NIT1 WDR1 HBS1L S100A11 MYO1C HSPA4L MYL1 ATP5F1B YWHAE SERPINC1 ATOX1 ECI1 GPLD1 CLIC5 ARMC6 ZFYVE19 P3H1 VWA5B2 C6 FAR2 PSMD4 QDPR TGFB1I1 EIF5A F11 PTGR1 ITIH1 HADHA MYL6 DMTN CARS1 RANBP1 PCBP1 SORD TBCEL PSMC4 ANP32B PSMA7 HEBP1 DUSP1 ENDOD1 MST1 PSMD13 YWHAQ DHRS7 ATP6V0A1 JUP HSPD1 CSTB ABCG2 USP15 ZKSCAN1 OSBP2 PPM1B ESD MTAP GPT DHDH ACAT1 NARS1 TXNDC17 MYL9 CP GSTP1 PIGR IDH2 PTGR2 RNF114 LYPLA2 ACTR2 CCT4 PSMA2 S100A4 COPS4 HSPA4 VCP PSMD9 ALOX12 PSMD11 CHMP4B ARHGDIB LTO1 PPIA REXO2 PGLYRP1 PGAM1 BABAM2 PRDX4 RFESD TBXAS1 PRMT5 STAMBP USP14 MYL12A PIN1 TXNRD2 SLC14A1 RAB5B TTC38 AP2A2 C1R EHBP1L1 ACY1 C2 VPS36 CNDP1 STOM MACROH2A1 GOLT1B GP1BB ARFGAP1 ISG20 WARS1 RP2 ACLY NIF3L1 ITGA2B GP1BA CCT2 PSMB4 FLOT1 NFIL3 PCOLCE PSMC1 FAH RAB8B SERPINA4 TNNC2 TMED10 PLPBP ATRN MTPN NHLRC2 CALR CCT3 WASHC4 HSPA5 ERMAP GLO1 CPS1 NAXE PPM1A C8A COPS2 RAB11B PYCARD NAP1L4 CD5L GCLC PPM1F CUL2 TMOD1 RRM1 LYZ LXN UBE2N PPME1 MRC2 PPP2R1A GPD1 RIDA TXN PTGES3 METAP2 QPRT ARHGDIA GC ITIH4 PICALM PYGM PARVB ADISSP GLIPR2 TTR PPBP ADAM10 HK1 VIM HRG APOA1 HDHD2 SACM1L CHI3L1 UROD GSR PVALB PCMT1 RAB10 ANXA7 ANXA6 FUOM ADK NT5C2 TXNL1 THAP9 CNP CD84 TPM1 C4BPA MSN H3C10 NIT2 CCN6 VPS18 CD14 UFC1 PTPA CFH ELOC USP5 NUDT12 FGG RAB14 PLG RALA AKR7L CA3 SERPIND1 ARF3 GART GMPR CAST CAPZB DCUN1D1 ASPSCR1 CFI HBB NCEH1 TOLLIP GLUL WBP2 STIP1 PTPRC HINT1 FBLN1 DNAJB1 PFKP H2AC14 RPS10 CORO1A PEPD CALM1 PDCD6IP APOA4 ETHE1 GAPDH HSP90AA1 OXSR1 ATG7 DERA BOLA2B GET3 ANXA1 EEF1B2 CKB ATP2A1 NEXN SELENBP1 COPS3 LIMS1 PSME2 SUPT20H HNRNPF CES2 RNF123 XPO1 S100A6 MYL4 PSMA5 CORO1C IGFBP3 ST13 FKBP4 OLA1 PSMD3 STX7 CAB39 RAN CPB2 APOH ACTN1 TPP2 H1-4 CST3 TPI1 PKLR RANGAP1 GPS1 OSBPL2 SPR ENO3 SNX2 HBA1 PRKDC CLIC1 VPS4A PYCR3 PDLIM5 VAMP3 PSMB1 ACAA2 SRSF12 NSFL1C LCP1 RNASE4 AMY2B RAP1A KRT25 ART4 AHSA1 FH GSPT1 RPL12 HARS1 LRG1 GAPVD1 F13B F9 CRP AFM RAB35 RAB1B APIP ACOT7 PDXK KIF12 VDAC3 PCBP2 HMGB2 KCTD12 SCRN3 TMED9 APOC2 PSMC2 HSP90B1 EIF4A2 ACTG1 GFUS ITGA6 FTH1 DENND4B C2CD2L VPS13C CANX SH3BGRL2 ANXA11 DDT RAB18 SERPINF2 CCDC146 CLNS1A ZFAND2B GIMAP4 HSPA8 EML2 ADIPOQ HPSE ACTMAP HK3 CAT LGALS3 APOC3 DNAJB4 LANCL1 KNG1 ITIH3 CAPZA2 HSPA1B TBCA CAND1 H1-5 JCHAIN AOC3 TMCO1 APOB VTA1 LSM2 H2AZ1 CCT6A HSPE1 RAB2A CFD RSU1 CHORDC1 C1orf116 HP RAP1B GLOD4 CTH BHMT ITGB1 XPNPEP1 MIF ARHGAP1 FKBP1A VTN PHPT1 MYO5A NAXD DIAPH1 TUBA1A UGP2 ARIH2 HNRNPA2B1 PIP4K2A CCT5 CCT8 C7 CLU YBX1 CAP1 OVCA2 APBB1 ADD2 KRAS CCT7 ATIC FERMT3 PAICS DUOX2 SERPING1 DDI2 RAB3IL1 SKP1 NRBP1 FAM114A2 ABCB6 PSMC5 AK2 VPS13A PARK7 IDH1 ABCC1 ITIH2 MDH2 USP7 RAC2 GSS TPM3 ECM1 RHAG C9 RNH1 RAB1A GDI2 AHSP GABARAP KRT9 H4C4 SNCA SEC24D FERMT1 SCRN2 C8G HACE1 CLTC ERLIN1 ITGB3 ADH5 SNRPD3 USP47 CHST10 CAPZA1 BTD IPO4 STAT5B CAB39L LGALS9 NLE1 CDC37 FGA DDAH2 CKM CPNE3 RPN2 DHX9 S100A9 ILK DIS3L2 SERPINA1 PGK1 IDE EPS8 RPRD1A BMP3 LAP3 EMILIN1 GANAB C1QB SGTA CPNE1 AHSG ACTC1 CSNK2B DSP HAAO PRDX5 PYGL TKFC COMT TF ATP2B4 NEDD8 BID UBAC1 RPLP2 ICAM3 PLEKHF2 TRIP12 CALCR TPM4 NME1 CSF1R PFKM ATP5F1A ZNF532 SPTB MAPRE1 DLG3 PSMD7 CAPN5 UFM1 FGB NAE1 GSDMD CDK6 PSMA6 SRI ENO1 CSNK2A1 GPX1 H2AX NME3 LTA4H EIF3L GDI1 USP35 DNPEP THOP1 HNRNPD PRDX2 UBA1 PDIA3 PADI4 DNAJA4 COPS8 TRIM36 EPHX2 TALDO1 CARHSP1 ASRGL1 TREML1 AARS1 EFHD2 ACP1 ATG3 HNRNPAB ALDH16A1 HABP2 PSMF1 PROS1 EIF2S3B IPO7 KALRN ACTN4 ISG15 AVIL RBP4 PON1 GSN PGD CLTA PPP1CB P4HB CTSD AQP1 UBA7 FAF1 RAB5C FABP5 MICAL1 NAPA HAGH ADD1 PCYOX1 CYBB FAHD2A LSM8 RGS10 DDB1 TLN1 EP300 ALDH9A1 RTN4 MYADM PITPNA TAGLN2 DCXR VCL DNASE1 H2BC17 PHB2 KRT10 PSMD12 AHCY LTF NMI TFRC IPO11 APMAP UBE2L3 EIF6 LACTB2 ARPC5 ALDOA IFIT5 CAMK2D ESYT1 NUDT5 SERPINF1 EPB41 IPO9 CNOT1 PGLYRP2 DNAJB2 RAD23A EIF4A1 FHOD1 C1QA PSMA4 PA2G4 RFX8 PRDX1 F12 VNN1 A2M NT5C3A CD44 MYH2 SEPTIN2 CYRIB PROC TRIM21 PRXL2A TCN1 FGL2 BANF1 TNPO3 RABGGTA H1-2 CTSG CSRP1 BLMH PDCD5 BABAM1 RNPEP PGAM2 PSMB7 LDHB ARPC3 ARPC2 EIF5 SHPK TUBA4A H6PD LYN G6PD CD9 F5 FASN GYPA TGM2 KLKB1 MPST CDA DSTN RPSA PAFAH1B2 YWHAB ANK1 PSMB5 TPD52L2 CSNK1A1 TG FBXO7 CPOX PSMD5 HNRNPA1 PGLS SH3BGRL3 HSPH1 APOE DPP3 QSOX1 RPIA TPD52 PGM1 NUTF2 F10 AKR1E2 CAVIN2 F2 UNC13D FLOT2 TIMP1 CAPNS1 LASP1 ABHD14B CYB5R3 C1QC TCP1 MDH1 PRPS1 HDDC2 LDHA ANXA5 FN3K C5 CNDP2 CUL3 NANS PLAA SERPINA6 NAPRT PSME1 CFL1 HGFAC EXOSC7 RUVBL1 GPR108 PGP GOT1 DNM1 UBR4 FETUB PGM2 RHOA BPGM CFB CAMP KYAT3 PRDX3 TKT OSTF1 RAB8A PPID PRDX6 CD177 TBC1D15 ACAT2 EIF1AX AP5Z1 NR2C2 MYH9 EHD2 LSM3 PGRMC2 FN1 NME2 OTUB1 PDCD6 SERPINB10 PSMD6 EPB42 SERPINB1 SACS RAC1 ABCA12 GNMT

Column: mmc2.xlsx-DEP-Unnamed_7
Genes (981): C4BPA GANAB PSMD3 HNRNPAB CCT7 CTH GOT1 OLA1 FLOT1 PKLR AP2A2 CDKN2C GPS1 CES2 RFESD PPP1CB TMOD1 ARF3 TXN PYCR3 H1-4 RPIA ST13 RP1 HBA1 NIT2 ALAD TPM1 ELANE NEXN BMP3 CAVIN2 CUL5 TSC22D4 ABCA12 RABGGTA FAR2 F5 TKFC MDH1 PRPS1 USP5 PSMA7 IPO9 ZYX PAFAH1B1 PPIA F2 TMED2 PTGES3 MTPN AARS1 IDE TMED9 LDHA CAND1 ABCG2 SDSL CLTC TUBA4A AP5Z1 H2AZ1 PLPBP PSMA6 CYRIB PON1 FLOT2 RNF123 ACTR2 HMBS C2CD2L PIP4K2A TARS1 LSM2 SMPD2 ANXA11 GCLC COMT MRC2 LASP1 ARHGDIA PDXK AQP1 KCTD12 UBA7 CAPZA2 EHD2 RPSA H6PD PRKAR1A MYL9 NME2 MAPRE1 TMCO1 PARVB MFAP4 RAB1A CCT6A GP9 NME3 HDDC2 QDPR CCT8 THAP9 C7 H1-2 PI4KA ESYT1 TXNRD2 TAGLN2 TUBB4B HAAO SUPT20H RUVBL1 C8A NAXD SAA1 RAB10 CKB VWA5B2 CD44 HINT1 RAP1A MVK GABARAP RP2 PSMD4 ARPC4 RARS1 ARPC2 ALB CFH C1orf116 IDH1 MTAP HNRNPK EIF2B2 CSRP1 RPLP2 RPL12 DERA FH CHORDC1 CLIC5 CAPN1 MTHFD1 PTPA PICALM GSN HDHD2 GSS PPP2CA RAP1B PSMB3 CTSG GYPA TXNL1 RAC1 EHBP1L1 RFX7 CPNE3 RHOA ARMC6 SPTB PIGR HSPD1 DNPEP CAT ACAT2 MRI1 PPIB PROC AHSA1 LYPLA2 C6 LSM3 CLNS1A CFI CSNK2B EPB41 AK2 TKT STOM PFN1 DUOX2 CFP IPO4 APOM AVIL PGK1 MMP9 PAICS ESD EEF1D PLG STX7 CRKL COPS3 AGO2 PSMD14 A1BG DENND4B SNRPD3 CP CARHSP1 DNM1 TLN1 CCT2 DSP TUBA1A DBNL ALDOA ATOX1 ARFGAP1 KRT9 ABCB6 ITGAM S100A9 CHI3L1 SRC REXO2 ARHGAP1 F11 LTA4H SLC14A1 EIF4A1 CAMP LAP3 LYN VPS4A CAST S100A4 FTL HNRNPF BTD KALRN PLEKHF2 FN1 ZFAND2B PPID IPO7 ATP2A1 PEBP1 ABHD14B PGM1 SPTA1 NAPA FAH UNC13D COASY VPS18 HNRNPA1 CARS1 NAE1 FN3K RNASE4 CAB39L TBCEL SHPK APOD ART4 RNPEP NSFL1C PAK2 PSMD12 ZNF532 COPS7B GC FGG ANXA6 PDCD5 TPM3 IDH2 UBE2V2 YBX1 CALM1 AKR7L UFC1 TOLLIP RAB8B GSDMD TMX1 ACTC1 HABP2 ITIH4 C8B PRDX1 ACTG1 ADIPOQ HUWE1 PRXL2A VWF ASPSCR1 CAPN5 PITHD1 HSP90AA1 GPX4 CAPNS1 UBAC1 PSMD1 EEF1B2 TIMP1 MYH9 PAAF1 ICAM3 CDC42 STIP1 C1QC CZIB C1R ALOX12 SHBG HK3 CPB2 S100A11 YARS1 CD177 SH3BGRL3 CDK6 CNDP2 CPOX CD14 HSPA4 ACTN4 GPX1 CCDC148 ADSL FASN PDIA6 IFIT5 GART APOC3 EIF4B PROS1 KIF12 BOLA2B GP1BB CNDP1 VAPA FAF1 USP15 IGF2 HSPA4L CSTB ERMAP BPGM RAB5B EP300 DCXR TCN1 ATP5F1A RAB3IL1 CAPZA1 PSME1 PGRMC2 CCDC146 ADH5 KPNA1 PGK2 EFEMP1 PDCD6IP GP1BA BABAM1 S100A6 ANXA1 PSMD11 ALDH16A1 LTO1 TRIM21 CST3 DSTN GNAI2 PSMC1 RANBP1 HADHA PCTP RPS10 NMI STAMBP MYL6 PSMB2 LCP1 ECPAS RAB2A KYAT3 RIDA APOH PPME1 P4HB VPS37C F13B SGTA TALDO1 SOD2 TGFB1I1 ATG3 F10 TBC1D15 H3C10 SRSF12 LGALS1 TTR C1S TUBB1 WARS1 YWHAB DARS1 GSR APIP MICAL1 OVCA2 RANGAP1 CCT3 ACTN1 MYO1C HMGB2 ITIH1 SCRN3 FUOM VNN1 ACAT1 UBR1 ARHGDIB AHCY PGAM1 APOC2 AHSP YWHAQ PPP2R1A CNP CPN2 ACTR3 CHMP4B PRDX4 IDO1 PA2G4 UGP2 DNAJB1 SH3BGRL2 SERPINF2 CSNK2A1 VIM ATP6V1A ATP2A3 SERPIND1 BIN2 DHDH JUP CCT5 UCHL3 ALDH2 ETHE1 PSMB5 PVALB ASRGL1 SERPINA1 LANCL1 WBP2 CCN6 HSPA5 HBB H4C4 PPP1R7 ADD1 C9 GPI SQOR REEP5 IST1 SELENBP1 GPLD1 PGM2L1 C1QA PSMC5 CFL1 GLUL KLKB1 DPP3 RAB18 BABAM2 ZKSCAN1 CPNE1 STAT5B VAMP3 RRM1 APBB1 NAP1L4 OTUB1 LRG1 NAPRT MDH2 DIAPH1 PSMB6 TCP1 F13A1 OSTF1 F9 ZFYVE19 ITGA2B PSMB1 ATP6V0A1 PCMT1 TTC38 XPO7 RAB5C SERPINA4 TPD52 ANK3 PPBP FAM114A2 CPS1 CYBB DDI2 QPRT RNF114 SERPINB1 FGA DUSP1 PPP5C LTF S100A12 DNAJA4 TBC1D24 CSF1R MSN MINDY3 FERMT1 RASGRP2 TXNDC17 C5 ENO1 PRDX5 PSMC4 TF FKBP4 AGT ATP5F1B VCP LBP PSMF1 EEF1G FKBP1A NT5C2 PLEK USP7 CRISP3 PPM1A VPS36 CRYZ GNMT ADD2 KRT25 KRT10 ANXA5 PSMD2 WASHC4 MYO5A SERPINF1 NUDT5 AK1 SNAP23 P3H1 RAN HSPH1 FBXO7 HSPA1B RDX PSMD9 LIMS1 VCAM1 GMFG FBLN1 PSMA5 LACTB2 FHL1 XPO1 HSP90AB1 NIF3L1 ATG7 ARPC5 IPO11 CFB NR2C2 HSPA8 USP9X PDLIM5 EIF3L PRKDC ACLY RNF126 PCOLCE PDLIM1 ALDOC CLIC1 IPO5 EIF2S3B JCHAIN PGM2 SLC7A3 CUL1 IGFALS GSPT1 RAD23A COPS4 ANK1 TSG101 CNOT1 OSBP2 MYH2 S100A8 RGS10 ALDH9A1 PSMC3 ABCC1 RHAG EMILIN1 HEBP1 SPR HNRNPA2B1 FLNA ARIH2 DNAJB4 IL1RAP ACY1 NT5C3A C1QB VPS13A PGLYRP2 GMPR YWHAG MIF MYL4 NAXE FAHD2A FHOD1 ATP2B4 PRDX3 HNRNPD C8G EXOSC7 TBCA CUL2 RBP4 GLOD4 ADK DHX9 ISG20 AKR1A1 PSMD13 PGAM2 COPS8 H2AC14 COPS2 ANXA7 DNASE1 SLC44A2 GSTZ1 ITIH3 TG MYL12A HK1 SNX2 NARS1 PSMD6 VTN SERPINA3 CALD1 RFX8 CYB5A FABP5 BLMH SACS ATP6V1H SORD UBE2O XPNPEP1 SOD1 AMY2B BID HAGH OXSR1 CFD COPS5 ACP1 CA3 FERMT3 EML2 HRG OSBPL2 FETUB SKP1 EIF1AX HSP90B1 PPM1F PSMA4 FGL2 ITGA6 CDC37 PSMB4 PYCARD PAOX ERBB4 CAPG VCL EPB42 GOLT1B PFDN2 SERPINC1 RAB8A PHB2 PIN1 SLC25A4 TPI1 PITPNB STXBP2 ANP32B EIF5 COPZ1 GET3 DNM2 NAP1L1 THBS1 CAB39 H1-5 DCAF1 APMAP NIT1 H2BC17 GDI1 SEC24D CLIP2 RALA CSNK1A1 CLU FTH1 IGFBP3 GLIPR2 CAPZB EPHX2 TPP2 AFM GCLM HPSE ILK PAFAH1B2 RTN4 RAB1B UBR4 APRT CORO1C HACE1 SACM1L RAB14 GIMAP4 PFKM RAB11B AKR1E2 SRI PSMB7 THOP1 SQSTM1 PDIA3 ITIH2 ABRAXAS2 KYNU PSME2 BPI CD84 RAB35 PARK7 TRIM36 PYGL MASP2 EZR GMFB CLTA PTPRC CPPED1 PGP NRBP1 LDHB SERPINA6 PRKACA GLO1 DMTN APOA4 HGFAC CAMK2D COPS6 PYGM HBS1L RNH1 H2AX HNRNPH1 GPT PCYOX1 APOB DDB1 APOE VASP ARRB1 NFIL3 ADAM10 MYADM CLIC4 SCRN2 PPA1 ENDOD1 TRIP12 PCBP1 ATIC BLVRB PHPT1 PCBP2 PITPNA LSM8 CALR USP47 CHST10 NELFB TPM4 ACAA2 C2 FBXO40 NLE1 PGD DLG3 RAC2 PPP2R1B PKM BHMT PGLYRP1 CA2 VDAC3 CUL3 PADI4 HSPE1 ATRN LGALS3 UBE2N NANS NEDD8 UFM1 MPST CD9 PTPN11 UBA1 F12 ENO3 YWHAE PMM2 STAT3 NUTF2 ERLIN1 EPS8 PTS A2M RSU1 EIF5A AHSG PFKP PTGR1 ACTA1 ST8SIA2 EIF6 RPRD1A FGB PDCD6 KRAS GDI2 RAB7A QSOX1 NHLRC2 MST1 DDAH2 PSMA1 PFKL VPS35 SERPINB10 PRG3 KNG1 SERPING1 VTA1 MYL1 TAOK3 PSMC6 WDR1 CCT4 PEPD PGLS ACOT7 PSMD5 ITGB1 ARPC3 TPD52L2 LYZ ABCF3 EFHD2 VPS13C SEC22B MMRN1 UROD SNCA ECI1 CYB5R3 GPD1 CKM PSMC2 PRDX2 HP TREML1 DDT GSTP1 LXN PSMD7 EHD3 PAFAH1B3 SEPTIN2 CRP AOC3 DHRS7 MPO GPX3 DIS3L2 SLC4A1 METAP2 RPN2 PRDX6 CALCR ITGB3 ACTB BANF1 NME1 LGALS9 USP14 GAPDH ATG4B CD5L EEF2 UBB APOA1 TBXAS1 PSMA2 GPR108 TGM2 NUDT12 HYI KPNB1 TFRC NCEH1 NPEPPS USP35 ECM1 MACROH2A1 TNNC2 CORO1A CANX HARS1 DNAJB2 DDOST NCF1 PSMA3 TRIM8 UBE2L3 NR1I3 TMED10 ISG15 EIF4A2 DCUN1D1 PTGR2 CDA CTSD PRMT5 G6PD TNPO3 PYGB ITGB2 CAP1 PPM1B GAPVD1 PLAA

Column: mmc2.xlsx-Effect_test-Effect_Test
Genes (171): IDO1 LXN PGD F9 EIF5A GMPR SPTB LGALS3 RAB7A DMTN RHAG ADK HSPA4L SORD H6PD SERPINB1 SPTA1 ENDOD1 S100A8 TMED9 F13A1 TKFC PSMF1 PSME1 ANK1 CAPN5 EIF2S3B GPI PSMA1 S100A12 SERPINB10 USP47 MAPRE1 ERMAP HSP90AA1 CORO1A ANXA5 LTA4H ABRAXAS2 S100A11 RNF126 CLIC5 PSMD13 ECI1 ANK3 ENO1 UROD PSMC4 PSMC3 TTR YWHAQ RAB1A RFX8 CDKN2C RANBP1 PLG MPO EPB41 ABCG2 FBXO40 EIF2B2 PSMB3 GAPDH IGFALS CRKL C5 ISG15 CLPTM1 TPM1 CD177 FLOT2 NIT1 KNG1 AK1 PRG3 VPS13C PSMD2 PRDX5 GART PSMC2 TXN ITIH3 DDOST CFB PGM2L1 H4C4 LTF STAMBP CDC42 TPI1 F13B ADD2 HAGH TPM3 LGALS1 TBC1D24 RAB18 PRDX6 GP9 NIF3L1 CPS1 HAAO MIF EPB42 VPS18 PSME2 ESYT1 GSTP1 KRT10 TGM2 TCP1 CCT6A TBCA RNH1 XPO1 EIF4A2 C1S SH3BGRL2 PON1 UBE2L3 APOB PGM2 RAP1B PPP2R1A PSMC1 JUP SNAP23 SLC14A1 UNC13D HRG UFM1 CDA CAPN1 ARMC6 G6PD TMOD1 ATG7 PSMC6 CCDC146 AHSA1 FLOT1 COPS4 GPX4 ST13 F10 PFKM PSMD1 ACTA1 CLTC DNAJB4 ABCF3 TAOK3 C8G OTUB1 REXO2 GCLC QDPR PIP4K2A TBCEL APBB1 TOLLIP ELANE JCHAIN UFC1 ARHGDIB ACAT2 RALA GYPA FH CCT8 SLC4A1
